Source: Rummagene, which extracts columns of genes from supplementary tables. Genes are given as human symbols even where the study used another organism, and not in the table's order.

Genes (70): ABRACL, ACAN, ADIPOQ, ALDOA, APEH, APOA1, APOA2, APOC2, ASGR2, ATP6AP1, B4GALT1, BLMH, C6, C8G, CA1, CADM2, CD9, COL2A1, CST3, CSTA, CSTB, DAG1, DEFA3, DLK2, DNASE1, DSC2, DSG1, EGF, FABP5, FBLN2, GAPDH, HMCN2, LCN1, LDHA, LGALS1, MDH1, MSMP, NCAN, NECTIN1, NPC2, OLFM4, OMD, ORM1, OSCAR, PFN1, PGC, PIP, PKM, PLS3, PRDX2, PRH1, PSAP, REG1A, RETN, RNASE6, S100A11, S100A7, SELENBP1, SELL, SERPINA7, SERPINB1, SERPINF1, SPP1, SPRR3, SUMO2, TALDO1, TMSB4X, VASN, VIM, ZG16B
Column: pr5c00392_si_002.xlsx-D1-Genes

Genes (71): ABRACL, ACTN4, ADIPOQ, ALDOA, ANP32A, ANXA2, APOA1, APOA2, APOC2, BIN1, BLMH, CA1, CALML5, CASP14, CAT, CDH8, CHMP1B, COL2A1, COTL1, CPM, CRK, CSTA, CSTB, CZIB, DDAH2, DEFA3, DMP1, DSG1, ECM1, EEF1G, ENOPH1, FABP3, FABP5, FABP7, FCN2, GAPDH, GDF15, GMFG, GPRC5B, H4C1, HBA1, HBG2, HSPB1, IFT25, IGFBP1, LDHA, MSMP, MUC1, NPC2, PKM, PLS3, PPIA, PRH1, PTMA, REG1A, S100A11, S100A8, S100A9, SDCBP, SELENBP1, SERPINB1, SERPINB12, SERPINB3, SPRR3, SUMO2, SUSD5, TALDO1, TMED7, TXN, VCAN, VSIG4
Column: pr5c00392_si_002.xlsx-D2-Genes

Genes (100): A2M, ABRACL, ACAN, ADIPOQ, AFP, AGT, AMBN, ANP32A, ANP32B, APOA1, APOA2, APOC2, ASGR2, AXL, B4GALT1, BCAN, BLVRB, C2, CA1, CADM1, CCN2, CD248, CD27, CD276, CD44, CD7, CD84, CDH2, CFD, CFHR1, CILP2, CNTFR, COCH, COL11A1, COL12A1, COL15A1, COL1A1, COL1A2, COL3A1, COL5A1, CREB3L3, CST3, CTSD, CTSS, DAG1, DDR1, DDT, DEFA3, DLK2, EEF1G, FABP1, FABP3, FABP7, FBLN2, FBN2, FGG, GC, GGH, HBA1, HBG2, HMCN1, HMCN2, ICAM2, ICOSLG, IGFBP1, IL18BP, LCN2, LGALS1, MMP9, MSMP, MXRA8, MYLK, NCAN, NEGR1, NENF, OLFM4, OSCAR, PARK7, PI16, PPIA, PROCR, QPCT, QPRT, RBP2, RNASE6, ROBO4, S100A11, SELENBP1, SELL, SERPINA7, SERPINB6, SERPINF1, SLURP2, SULF2, SUMO2, TFF3, TXNDC17, VASN, VIM, VSIG4
Column: pr5c00392_si_002.xlsx-D3-Genes

Genes (70): A2M, ACAN, AFP, ALDOA, ANP32A, ANXA2, APOA2, ASGR2, BCAN, C8G, CA1, CADM1, CCN2, CD27, CD7, CFHR1, CILP2, COL11A1, COL15A1, COL5A1, CRABP2, CREB3L3, CSTA, CSTB, DEFA3, ECM1, EEF1G, FABP3, FABP5, FABP7, FBLN2, GAPDH, GSTP1, H4C1, HMCN2, ICOSLG, IL18BP, IL1RN, LDHA, LGALS1, MDH1, MGAM, NCAN, NENF, OLFM4, OSCAR, PGC, PIP, PKM, PRDX1, PTMA, QPRT, RBP2, RBP4, S100A11, S100A8, S100A9, S100P, SELL, SERPINB3, SERPINB4, SERPINF1, SPRR3, SUMO2, TALDO1, TMSB4X, TXN, UMOD, VIM, VSIG4
Column: pr5c00392_si_002.xlsx-D4-Genes

Genes (98): A1BG, ACAN, ACTN4, AFM, AFP, AGT, ALDOA, ANP32A, ANPEP, ANTXR1, APOA1, APOA2, ATRN, BCAN, BIN1, BLMH, C8G, CA1, CADM1, CADM2, CALML5, CAMP, CASP14, CCN3, CD27, CD7, CD74, CDH8, CDHR2, CFD, CFHR1, CILP2, CLN5, COL11A1, COL11A2, COL15A1, COL5A1, CRABP1, CRABP2, CST3, CSTA, CSTB, CTSD, DEFA3, DSG1, EEF1G, FABP1, FABP3, FABP4, FABP5, FABP7, FBLN2, FN1, GAPDH, GC, H4C1, HBA1, HBG2, HJV, HMCN2, IL18BP, IL1RN, IL6ST, LDHA, LOXL4, MDH1, MMP9, MXRA8, MYLK, NCAM1, NCAN, NTM, OSCAR, PEBP1, PGK1, PHPT1, PI16, PIGR, PIP, PRDX6, RBP2, RBP4, S100A11, S100P, SECTM1, SELL, SERPINB1, SERPINB3, SERPINB4, SERPINC1, SERPINF1, SPRR3, TALDO1, TLN1, TMSB4X, TPI1, TXN, VSIG4
Column: pr5c00392_si_002.xlsx-D6-Genes

Genes (130): A1BG, ABRACL, ACAN, AFP, AGT, ALDOA, APOA1, APOA2, APOC2, ASGR2, ATRN, B2M, B4GALT1, BCAN, BIN1, BLMH, BTN2A1, C2, C3, C8G, CA1, CADM1, CADM2, CALML5, CAMP, CASP14, CCN3, CD14, CD27, CD44, CDH2, CDH8, CDHR2, CFB, CFD, CFHR2, CLN5, CLU, COL11A1, COL12A1, COL5A1, COMP, CPM, CRABP2, CST3, CSTA, CSTB, DAG1, DDT, DEFA3, DLK2, DNASE1, DPP7, EEF1G, EPHA1, EPHB2, FABP1, FABP3, FABP4, FABP5, FABP7, FBLN2, FCN2, FGG, FN1, GAP43, GAPDH, GC, GPX3, GRN, H4C1, HBA1, HBG2, HMCN2, HPX, HSPB1, IGFBP1, IGFBP6, IL1RN, KNG1, LCN2, LDHA, LDLR, LGALS1, LOXL4, MDH1, MFAP5, MYLK, NCAM1, NCAN, NGFR, NTM, OGN, OLFM4, OSCAR, PFN1, PGC, PIGR, PLS3, PPIA, PRG2, RBP1, RBP2, RBP4, RETN, RNASE6, S100A11, S100A7, S100A8, S100A9, S100P, SELL, SERPINB1, SERPINB3, SERPINB4, SERPINC1, SERPINF1, SERPING1, SPRR3, SULF2, SUMO2, TALDO1, TLN1, TMSB4X, TNFRSF14, TXNDC17, TXNDC5, VASN, VIM, VSIG4
Column: pr5c00392_si_002.xlsx-D8-Genes

Genes (127): ABRACL, ACE2, ACTN4, ANP32A, ANP32B, ANPEP, APEH, APOA2, APOC2, ASAH1, ASGR2, BASP1, BCAN, BLMH, C3, C8G, CA1, CALML5, CAMP, CASP14, CAT, CCN2, CD27, CD7, CDH8, CDHR2, CFB, CFD, CFH, CFHR1, CFHR2, COL1A2, COL3A1, COL4A2, COL5A1, COTL1, CPA1, CST3, CSTA, CTSB, CTSD, CTSS, DAG1, DBI, DDAH1, DDT, DEFA3, DNASE1, DSC1, ECM1, EEF1G, EPHA1, F11R, FABP1, FABP3, FABP4, FLNB, GAPDH, GC, GLRX, GMFB, GMFG, HMCN2, HSPB1, IGFBP1, IGFBP6, LCN15, LCN2, LDHA, LGALS1, LOX, LY6H, MADCAM1, MDH1, MFAP5, MGAM, MSMP, MT2A, NCAN, NENF, NPC2, NTM, PAPPA2, PARK7, PCDHGC3, PFN1, PGK1, PIP, PKM, POSTN, PRG2, PSAP, QPRT, RAD23B, RBP1, RBP2, RBP4, RIDA, RNASE6, ROBO4, S100A7, S100A8, S100A9, S100P, SCGB1A1, SCPEP1, SELL, SERPINB1, SERPINB3, SERPINB4, SERPIND1, SERPINF1, SERPINF2, SH3BGRL, SOD1, SPINK1, SPRR3, SUMO2, TALDO1, TMSB4X, TNFRSF14, TPI1, TXN, TXNDC17, UMOD, VMO1, VSIG4
Column: pr5c00392_si_002.xlsx-D28-Genes

Genes (131): ABRACL, ACP3, ADAMTS1, AFP, AGT, ANXA2, APOA1, APOA4, APOC2, ART3, ATP6AP1, ATRN, B2M, BLVRB, C3, C4B, C8G, CA1, CADM1, CADM2, CADM4, CALR, CAT, CCN2, CD14, CD27, CD9, CDH2, CDH8, CFB, CFD, CFH, CFHR2, CGREF1, CHMP1B, CHODL, COL1A1, COL1A2, COL2A1, COL3A1, COL6A3, CREB3L3, CST3, CST6, CSTA, CTSA, CTSD, CTSS, DAG1, DLK2, DNASE1, DSC1, DSC2, DSG1, ECM1, EEF1G, EFNB2, F12, FABP1, FABP3, FABP5, FAM3C, FBN2, FTH1, FTL, GC, GLRX, GM2A, GOLM1, GPNMB, GPRC5B, HLA-A, HMCN2, HSPA5, IGFBP1, IL6ST, LCN1, LCN15, LGALS1, LOXL4, LTBP1, MADCAM1, MDH1, MIEN1, MSMP, MUC1, MYOC, NECTIN1, NID2, NPC2, NTM, OLFM4, PAPPA2, PCDHGC3, PDGFRB, PDIA3, PFN1, PGRMC1, PLG, PPIA, PRG2, PRG4, PRSS2, PSAP, PSMF1, RBP1, RBP2, RBP4, RETN, RNASE6, S100A11, S100P, SCGB1A1, SDCBP, SELL, SERPINB4, SERPINC1, SERPIND1, SERPINF1, SGCE, SKP1, SLURP2, SOD1, SPINK1, SPRR3, TALDO1, TMSB4X, TTR, TXNDC5, VASN, VCAN
Column: pr5c00392_si_002.xlsx-TEA-Genes

Genes (270): A1BG, A2M, ABRACL, ACAN, ACE2, ACTN4, ADIPOQ, AFM, AFP, AGT, ALDOA, AMBN, ANP32A, ANP32B, ANPEP, ANTXR1, ANXA2, APEH, APOA1, APOA2, APOC2, ASAH1, ASGR2, ATP6AP1, ATRN, AXL, B2M, B4GALT1, BASP1, BCAN, BIN1, BLMH, BLVRB, BTN2A1, C2, C3, C6, C8G, CA1, CADM1, CADM2, CALML5, CAMP, CASP14, CAT, CCN2, CCN3, CD14, CD248, CD27, CD276, CD44, CD7, CD74, CD84, CD9, CDH2, CDH8, CDHR2, CFB, CFD, CFH, CFHR1, CFHR2, CHMP1B, CILP2, CLN5, CLU, CNTFR, COCH, COL11A1, COL11A2, COL12A1, COL15A1, COL1A1, COL1A2, COL2A1, COL3A1, COL4A2, COL5A1, COMP, COTL1, CPA1, CPM, CRABP1, CRABP2, CREB3L3, CRK, CST3, CSTA, CSTB, CTSB, CTSD, CTSS, CZIB, DAG1, DBI, DDAH1, DDAH2, DDR1, DDT, DEFA3, DLK2, DMP1, DNASE1, DPP7, DSC1, DSC2, DSG1, ECM1, EEF1G, EGF, ENOPH1, EPHA1, EPHB2, F11R, FABP1, FABP3, FABP4, FABP5, FABP7, FBLN2, FBN2, FCN2, FGG, FLNB, FN1, GAP43, GAPDH, GC, GDF15, GGH, GLRX, GMFB, GMFG, GPRC5B, GPX3, GRN, GSTP1, H4C1, HBA1, HBG2, HJV, HMCN1, HMCN2, HPX, HSPB1, ICAM2, ICOSLG, IFT25, IGFBP1, IGFBP6, IL18BP, IL1RN, IL6ST, KNG1, LCN1, LCN15, LCN2, LDHA, LDLR, LGALS1, LOX, LOXL4, LY6H, MADCAM1, MDH1, MFAP5, MGAM, MMP9, MSMP, MT2A, MUC1, MXRA8, MYLK, NCAM1, NCAN, NECTIN1, NEGR1, NENF, NGFR, NPC2, NTM, OGN, OLFM4, OMD, ORM1, OSCAR, PAPPA2, PARK7, PCDHGC3, PEBP1, PFN1, PGC, PGK1, PHPT1, PI16, PIGR, PIP, PKM, PLS3, POSTN, PPIA, PRDX1, PRDX2, PRDX6, PRG2, PRH1, PROCR, PSAP, PTMA, QPCT, QPRT, RAD23B, RBP1, RBP2, RBP4, REG1A, RETN, RIDA, RNASE6, ROBO4, S100A11, S100A7, S100A8, S100A9, S100P, SCGB1A1, SCPEP1, SDCBP, SECTM1, SELENBP1, SELL, SERPINA7, SERPINB1, SERPINB12, SERPINB3, SERPINB4, SERPINB6, SERPINC1, SERPIND1, SERPINF1, SERPINF2, SERPING1, SH3BGRL, SLURP2, SOD1, SPINK1, SPP1, SPRR3, SULF2, SUMO2, SUSD5, TALDO1, TFF3, TLN1, TMED7, TMSB4X, TNFRSF14, TPI1, TXN, TXNDC17, TXNDC5, UMOD, VASN, VCAN, VIM, VMO1, VSIG4, ZG16B
Column: pr5c00392_si_002.xlsx-FuzzyLookup_AddIn_Undo_Sheet-Genes

Paper: PMC12501990
